Paper: PMC10877260
Source: Rummagene, which extracts columns of genes from supplementary tables. Genes are given as human symbols even where the study used another organism, and not in the table's order.

Column: mmc1.docx-0-Coding
Genes (16): RPS15, RPS18, RPS27, FAU, RPS24, RPS21, RPS19, RPS25, RPS26, RPS28, RPS17, RPS23, RPS29, RPS13, RPS20, RPS16
